Source: Rummagene, which extracts columns of genes from supplementary tables. Genes are given as human symbols even where the study used another organism, and not in the table's order.

Genes (11): AUTS2 BCL11A EBF3 ERBB4 ESRRG NPAS3 PROX1 SOX6 SP8 ZC3H3 ZNF608
Column: v1.xml-Table_2-Gene

Paper: PMC6393663
